Source: Rummagene, which extracts columns of genes from supplementary tables. Genes are given as human symbols even where the study used another organism, and not in the table's order.

Genes (9): CHRNE, RAPSN, KCNJ18, CACNA1S, CHRND, SCN4A, CLCN1, CHRNA1, CHRNB1
Column: fgene-04-00181.nxml--Gene_or_antibody_defect
Caption: Table **1**  Neuromuscular channelopathiesSCN4AKCNJ18CACNA1SCLCN1CHRNA1CHRNB1CHRNDCHRNERAPSNAntibody

Paper: PMC3778371
